Source: Rummagene, which extracts columns of genes from supplementary tables. Genes are given as human symbols even where the study used another organism, and not in the table's order.

Genes (721): TMEM217, LILRB3, MRAP2, FBXO6, MEFV, TRNP1, LEFTY1, FAM167B, NOTUM, SELP, NNMT, DYSF, LILRB4, LCA5L, CLDN1, PFKFB3, SMIM33, IL20RA, L1TD1, GNA15, NOS3, SNAI1, HES2, CREB3L1, SAMD9L, SLC11A1, FOXQ1, GKN2, EXOC3L1, FUT3, SLC6A12, CSF3R, ADM, CSF3, GLT1D1, MUC1, MELK, CCL25, NPTX2, LYPD1, PHKA1, AURKA, MS4A18, CYP26B1, GMDS, CD177, RHBDL2, TLCD3A, DUOXA1, UBTD1, ZG16B, TEX11, NCOA7, CARD6, IER3, B9D1, CCR10, GMPR, CMA1, PTAFR, COL7A1, VWA1, NFKBIZ, GPR4, FAP, TAC1, EGFL6, CXCL5, PLS3, ICAM1, GPR37, C5AR1, KIF20A, SLPI, EPHX4, ELOVL6, ADAMTS2, APOL1, TNFSF13, PPIB, MLN, PSMB8, IFITM3, NANS, ALPL, CATSPERB, S100A9, GRAMD2A, CYP4X1, FOXA2, GMPPB, EFNA2, CHRM3, SLAMF7, CLDN2, CHRDL2, ANKRD22, COXFA4L2, HTRA1, SRPRB, TTC39A, LRRC59, CTSL, CCK, RHOB, ASPHD2, WARS1, CXCR1, IL11, STC2, PHOSPHO1, CCL8, CEACAM3, CAPN8, KIF26B, GFPT2, SFN, FLRT3, CA2, ABCA13, HM13, CLIC6, COL6A3, ATP10B, RIBC2, SPINK5, IL13RA2, CCND1, CXCL10, KIF4B, CHRNA5, ITLN1, LILRA1, METTL1, CRISP2, MMP10, PDE10A, C2, IFITM2, FPR1, NQO1, HTRA3, TBC1D30, BIRC5, CEACAM4, GPR84, HYAL1, NCALD, FCGR3B, TNS4, TRIM50, JSRP1, FKBP11, KCNE3, LILRB2, TRIM7, SPINK4, ALDH3A1, CASP1, ITGA2, TCN1, HYOU1, SRPK3, APOL2, FAM124A, PDGFB, LITAF, VWF, GBP5, IL6, CXCL8, COL28A1, CDC25B, COL4A2, GBP4, UBE2L6, SACK1A, FIBIN, MMP25, LDHD, GZMB, GPT2, LRRC8E, PRR16, ASPHD1, DUOX2, LYPD5, TMEM121B, LYPD6, CRISPLD2, PDZK1IP1, CARD14, GIMD1, LAP3, ECT2, MEDAG, ZC3H12A, LRG1, CHI3L1, GIPC1, MANEAL, CSF2, DUSP4, VIP, LPL, MYL4, LPO, SLCO2A1, TIMP1, ONECUT2, ANLN, P3H2, GGH, CALU, TMED9, CXCL2, ALDH1A2, RARRES1, CKAP4, SHISAL1, NECTIN2, PLAU, HSPA6, HK2, KCTD14, CCNO, DUOX1, COQ2, HIF1A, SERPINE1, KRT6A, SGIP1, PHLDA1, MS4A12, CDC6, ADGRF1, GNPNAT1, E2F7, CCN4, TAP1, GRIN2D, STC1, EIF4EBP1, GBP1, MANF, HAS3, ANXA3, CRELD2, TMEM200A, SETD7, CDC45, SLC7A11, NOCT, GFUS, PROK2, SOCS1, CREB5, MUC5AC, DMBT1, BATF2, ABCA4, HSPA5, STRIP2, IL2RA, THBS2, KPNA2, BLACAT1, SLC1A4, SLC25A21, IQANK1, DERL3, MFAP2, EMILIN2, DRAM1, RAPGEF4, PLEKHN1, GRHL1, TREM1, FFAR2, SLC35E4, GJA5, NCF2, MUC4, WFDC2, CHAC1, APOBEC3A, VCAN, TXNDC5, FGFBP1, SLC38A5, WNT11, COL18A1, FAM20A, PTP4A3, LYPD6B, NRG1, HPN, CH25H, NFE2, DES, PLA1A, ENG, SNCA, PHLDA2, STEAP4, PIK3R3, ADGRE2, B3GNT6, FCGR2A, CCDC60, CCL18, ANGPTL2, AGR2, GYG2, ENAM, RNF186, PLEK2, NT5DC2, SEMA6B, TGM2, RND1, C2CD4B, MCM10, MEOX1, RIPK2, TRPV4, IRF1, CBR3, AQP8, VSNL1, ADORA2B, FFAR4, CCL3, CA9, STEAP1, PDGFRL, IFITM1, LRFN4, SMOX, PYCR1, WNT5A, CA1, C4BPA, LRP8, BHLHA15, MUC6, GOLM1, SKA3, MTHFD2, ADAMTS9, CDH3, ADGRG3, CD24, ELFN1, ADAMTS4, FST, FBXO16, STX11, IL1B, HABP2, GJD3, CPXM1, HAPLN3, VWA3B, BAG3, SAA2, SLC4A11, PBK, CCL20, OAS3, C19orf38, IGFBP5, S100A8, ZBP1, ENKUR, ITGA5, LAMC3, OLFML2B, CCL4, MFSD6L, PSMB9, MADCAM1, ADAMTS1, NPC1L1, SCNN1B, ORC1, TRIM29, MNDA, TPSG1, TNIP3, FCN3, COL4A1, GREM1, SSR4, FMO3, FRMD5, OSM, ACKR4, KLK8, AUNIP, HBEGF, S100A11, SACK1D, MRGPRF, PDPN, LCN2, CENPW, KRT7, TIFA, THY1, EHF, THBS1, CDKN1C, FAM110D, TMPRSS3, TMEM132A, FCN1, MYEOV, CTHRC1, CLEC4E, NEXN, CASP10, CALHM6, ACVRL1, CEP55, PILRA, APOL4, ASS1, ADAMTS12, ISL2, GIP, GPR143, GDF15, CRISP3, F2RL2, GRIN3A, ASRGL1, FOLH1, SLC35G2, KLHL32, TMED3, DPP10, ACSL1, TFF1, APLN, CLDN18, SFRP2, KLK6, G0S2, SLC39A8, PCSK9, OSCAR, XBP1, PLP2, TNFAIP6, TFAP2A, STAT1, B4GALNT3, EPS8L1, LILRA6, ANXA10, IGFBP2, OLR1, KCND3, CDC42EP5, IL1A, FOXC1, EVA1A, PIGR, IL1RN, GNA14, CFI, LAPTM4B, PRSS22, NME1, LILRA5, TK1, REG1A, MCAM, CD274, S100A2, NAMPT, MATCAP2, PLA2G7, RNF183, CCR1, MAFF, TRIP13, GPR37L1, SLC6A14, TFCP2L1, KCNJ15, RGS4, MCEMP1, HCAR3, ARSJ, SPOCD1, SPINK1, NUCB2, MZB1, GATA4, ADAMTS15, DSG3, CCNB1, CBLN1, KCNJ2, REG1B, CTSG, EDNRA, GCNT3, PTGES, COL8A1, PI3, IL33R, CEACAM6, VASN, CASP5, ANGPT2, CCNI2, PIMREG, CXCL9, HGF, H2BC4, GPX2, MXRA5, OSMR, SLC7A5, DNAH2, KLK12, MMP13, PIM2, S100P, CXCL6, PSAT1, DHRS9, CEACAM7, IDH2, PIERCE2, NTRK1, QSOX1, NOS2, PRRX2, PARM1, COL15A1, CCL28, SORD, LIPG, BGN, OLFM4, PCDH17, SPHK1, PDIA3, CEACAM5, TNFRSF18, SLCO4A1, ACOD1, TSPAN1, KRT17, BRINP1, ACSL4, LOXL2, COL5A2, P4HA3, CARD16, MMP2, CD300E, PDIA4, BPIFB1, CFB, CLCA4, CEMIP, ELANE, SHROOM2, CXCL3, CRLF2, LILRA2, SLC50A1, TRPC4, IL12RB2, ADH4, IL24, PRDM1, PLA2G10, KRT16, KRT23, PLAAT3, POTEI, IL1R2, BACE2, MYOF, C4BPB, S100A12, TNFRSF10C, CGREF1, KDR, CXCL1, PRDX4, FGF10, MUC5B, ERRFI1, PDX1, PSRC1, SPAG4, EPHB1, RASL11A, FOSL1, PLAUR, C17orf107, ENTPD3, SAA1, TSPO2, TWIST2, INHBA, TYMP, SOCS3, LRRC32, GJA1, FLNC, CMTM2, ART3, KLK7, SOX18, MTARC1, DNAJC12, PLAC8, CLEC6A, IFNG, OASL, NECTIN4, GSDMA, SLC5A8, FOXM1, CXCL11, SULF2, FEN1, TMEM158, OTUB2, IL12B, GRHL3, ERFE, MDFI, CEBPB, CDC20, PPIL1, TGFB2, MMP1, GREB1, PKD1L2, FCGR1A, NLRP12, MPZL2, FGF7, CCN1, SERPINB5, UBXN10, FCER1G, PTGS2, CDH6, AOX1, FSTL1, GPX8, FJX1, AQP9, JPH1, COL1A1, CYB5R2, MMP12, C2CD4A, PTPN13, JCHAIN, PLA2G2A, COL1A2, KCNIP4, CAVIN3, SPDEF, FBXL2, STAT3, ETV7, PDE11A, MMP3, PARP9, NR4A3, PLA2G4D, IL15RA, RCN1, CCL2, PPP1R14C, RRM2, FCGR3A, HCAR2, SDF2L1, ST3GAL4, SELE, RAMP3, COL3A1, SLC28A3, BNIP5, SFRP1, TEAD4, DUOXA2, CD55, ANO2, TFPI2, CXCR2, TPSAB1, PGC, TNFAIP2, IDO1, ACP3, AREG, PKMYT1, CA4, PTPRN, GALNTL6, PHETA2, SRPX2, PXDN, CLEC5A, FPR2, PDIA5, RBP4
Column: IMCB-103-473-s001.xlsx-Supplementary_table_3a-Supplementary_table_3a_Differential_gene_expression_analysis_comparing_aphthous_ulcers_and_Peyer_s_patches

Genes (722): MS4A18, ONECUT2, HPN, ELOVL6, POTEI, CEACAM6, PTPN13, PYCR1, MUC5AC, FAM167B, STX11, HTRA3, MCAM, QSOX1, LRP8, NAMPT, PGC, CEACAM4, SPINK5, GRHL1, COL1A1, TRIM7, TMEM132A, CD274, STC1, KLK8, MUC4, GPR37, KRT7, IL2RA, NT5DC2, CFI, SLCO2A1, NOS3, CXCR2, SLC39A8, ADAMTS2, FJX1, CCL4, CCND1, DSG3, SFRP2, ITGA2, LRRC59, GRHL3, FPR2, TREM1, FBXO6, GGH, GMDS, IFITM1, CTSL, GIP, COL5A2, FAM124A, SLC28A3, BATF2, C17orf107, CCR10, CA1, EPS8L1, PCDH17, TNIP3, ASRGL1, SOCS3, CASP10, CDC45, PSMB8, NOTUM, TLCD3A, ANXA3, OAS3, IRF1, BPIFB1, CALU, MANF, AGR2, FBXL2, SAMD9L, LYPD6, PLA2G2A, SOX18, SKA3, NOS2, L1TD1, PHKA1, HSPA6, COL8A1, MRAP2, LRG1, NOCT, RNF183, PARP9, CCL8, TFPI2, CRISPLD2, SULF2, SMOX, MUC5B, APOBEC3A, DRAM1, SERPINE1, CLCA4, ZG16B, TNS4, STAT1, KCNE3, FCN3, ADAMTS9, CBR3, RARRES1, SPOCD1, CRLF2, HGF, OASL, B4GALNT3, IL20RA, ANKRD22, ACVRL1, MTHFD2, CD177, EFNA2, FCGR3B, DUSP4, APLN, SAA2, FLRT3, SERPINB5, COL4A2, SPAG4, GCNT3, CD24, SFN, SFRP1, PDPN, CEACAM5, GFPT2, PDIA3, APOL2, LILRA6, GNPNAT1, BIRC5, OSMR, EVA1A, CHRDL2, ZC3H12A, DNAH2, CAPN8, LAMC3, JPH1, CRISP2, LAP3, GLT1D1, GZMB, KLK6, ADGRE2, FOXC1, S100A12, RHBDL2, TAP1, CSF3R, C5AR1, FGF10, CXCL2, CMTM2, TRIP13, NNMT, IL1B, SGIP1, CATSPERB, IGFBP2, ENTPD3, COL28A1, MLN, G0S2, TIFA, MYL4, RNF186, LDHD, AUNIP, PRDM1, CAVIN3, KLK12, PRDX4, SACK1D, KIF4B, CSF3, ART3, SLC7A11, PDX1, EGFL6, C4BPA, KRT16, CHRNA5, NFKBIZ, CASP5, MFAP2, ISL2, UBTD1, ENKUR, COL4A1, TRNP1, IL1R2, CCL28, COL6A3, TYMP, LCN2, SPDEF, LPL, SLCO4A1, CLEC6A, FOXA2, GPX8, CBLN1, NEXN, KCNJ2, CARD6, PIGR, FAM20A, OLR1, REG1A, RAPGEF4, DNAJC12, CCNB1, FST, DHRS9, ENAM, FBXO16, COL7A1, RND1, KLK7, IL1A, LOXL2, LIPG, COL18A1, PXDN, MUC1, CCN4, ACOD1, MEDAG, CDC25B, ORC1, MEFV, GFUS, MMP12, PIM2, MANEAL, LILRA1, FAM110D, LILRA2, CXCL3, ADH4, BNIP5, NME1, GRIN3A, GBP4, FCN1, SNAI1, STAT3, IER3, HCAR2, RHOB, ADORA2B, JCHAIN, NR4A3, SOCS1, MCEMP1, CXCL5, MS4A12, ADAMTS15, CCK, GNA15, KIF20A, LILRB2, NFE2, KRT17, TNFAIP2, ELANE, LRRC8E, ALDH3A1, SLC50A1, IFITM2, ABCA4, CCDC60, ADAMTS1, GATA4, S100A8, EHF, C4BPB, PCSK9, GREB1, SDF2L1, IL12B, TTC39A, BLACAT1, NPC1L1, TRPC4, TFF1, RASL11A, GIMD1, DUOXA1, GPR84, SRPRB, RRM2, ZBP1, TSPO2, ITGA5, NUCB2, CCL3, CDH6, BACE2, LYPD5, STEAP1, UBXN10, SCNN1B, CENPW, KDR, MAFF, PPIL1, MMP2, CLEC4E, RGS4, S100A9, NQO1, TBC1D30, KCTD14, PKMYT1, EIF4EBP1, NCALD, PLAAT3, PDIA5, CDC20, PROK2, FOXQ1, TEAD4, CYP26B1, LYPD1, SHROOM2, HYOU1, CRISP3, GNA14, KCND3, SLC1A4, FFAR2, TPSAB1, EPHB1, IDH2, ENG, TMED9, MMP3, ACSL4, UBE2L6, CLDN2, CSF2, CCNI2, AREG, FCGR1A, CLEC5A, HIF1A, PLP2, PLAC8, CCL2, IFITM3, THBS2, MYEOV, MEOX1, LILRA5, MXRA5, COQ2, WNT11, PTP4A3, MYOF, CD300E, NECTIN4, CH25H, MZB1, TMEM217, PSMB9, BHLHA15, IFNG, KIF26B, GRIN2D, PLS3, PHETA2, IQANK1, CLIC6, PDIA4, ACSL1, AOX1, FGF7, ANLN, CEP55, BRINP1, IL33R, LRFN4, SLAMF7, AQP9, GOLM1, C2CD4A, CTSG, TRIM50, WARS1, VCAN, MRGPRF, PTGS2, MDFI, SEMA6B, ALDH1A2, XBP1, LILRB4, FGFBP1, CDC42EP5, ANXA10, TMEM200A, SLC11A1, FCGR2A, PDE10A, TSPAN1, GMPR, LPO, TFCP2L1, PHLDA2, MUC6, SLC25A21, COXFA4L2, SPHK1, AURKA, C2, ALPL, PBK, FKBP11, PLAUR, S100A11, GPR143, GJA1, CHRM3, PIK3R3, WNT5A, SLC7A5, GIPC1, PAK6, APOL1, VWF, MMP10, CREB3L1, PTGES, KCNJ15, INHBA, CA4, LOC102723407, BGN, BAG3, COL1A2, LITAF, CPXM1, CDH3, CTHRC1, CXCL10, FIBIN, ANGPT2, GBP1, DES, JSRP1, HTRA1, PDZK1IP1, GPR37L1, KRT6A, WFDC2, ADGRF1, ASPHD2, IL24, FRMD5, FOLH1, FCER1G, PLAU, GJA5, TPSG1, TXNDC5, GBP5, ERRFI1, KRT23, NANS, SNCA, GPR4, CA9, PLEK2, PHLDA1, AQP8, FEN1, GREM1, DUOX2, CXCL8, GJD3, EDNRA, DPP10, CLDN18, CEACAM7, CCN1, FSTL1, CD55, SACK1A, TMED3, IDO1, ACP3, MATCAP2, CYP4X1, PPIB, IGFBP5, HSPA5, ECT2, PLA2G4D, RIBC2, CCR1, STRIP2, TK1, KLHL32, SORD, CALHM6, C19orf38, CHI3L1, NECTIN2, PRR16, TMEM158, RAMP3, PDGFRL, ELFN1, PLA1A, CXCL6, RIPK2, HK2, NCF2, PTAFR, TRPV4, TAC1, HM13, PFKFB3, DYSF, GRAMD2A, MMP25, DUOX1, APOL4, COL15A1, DERL3, CEBPB, SAA1, PLA2G10, HBEGF, P4HA3, SLC35E4, SLC4A11, SLC35G2, LEFTY1, LCA5L, STC2, FLNC, ADM, FAP, PPP1R14C, DUOXA2, CKAP4, TGM2, ADGRG3, PDE11A, TNFRSF18, PSRC1, CHAC1, B3GNT6, ARSJ, CDKN1C, LYPD6B, ADAMTS4, FFAR4, OSM, SLPI, ITLN1, HAS3, STEAP4, CARD14, CXCL11, NCOA7, ABCA13, EMILIN2, F2RL2, COL3A1, FCGR3A, CLDN1, MMP1, ANGPTL2, KPNA2, P3H2, C2CD4B, OLFM4, IL11, SRPX2, OTUB2, ICAM1, ASPHD1, CMA1, NPTX2, PI3, SELP, TMEM121B, PARM1, PRSS22, MFSD6L, MPZL2, LRRC32, ERFE, PDGFB, GPX2, MELK, NRG1, IL15RA, HFE, VWA3B, E2F7, PILRA, ACKR4, HABP2, IL1RN, HAPLN3, S100P, SPINK4, CYB5R2, METTL1, CFB, TNFAIP6, SSR4, ANO2, CXCL1, OSCAR, LAPTM4B, MCM10, KCNIP4, FUT3, HCAR3, PRRX2, CCL20, CEACAM3, CARD16, CDC6, TWIST2, PIERCE2, CGREF1, CA2, GPT2, DMBT1, FMO3, RBP4, MMP13, CCL25, PKD1L2, THY1, PLEKHN1, TNFRSF10C, CCL18, ETV7, FOSL1, PSAT1, IL12RB2, LILRB3, NLRP12, ST3GAL4, B9D1, TRIM29, VSNL1, GALNTL6, TEX11, FOXM1, SLC5A8, ADAMTS12, GYG2, GKN2, VIP, REG1B, EPHX4, THBS1, ATP10B, NTRK1, PIMREG, TFAP2A, SLC6A14, TCN1, GDF15, GSDMA, VASN, SPINK1, TNFSF13, TGFB2, MNDA, CREB5, CXCL9, SLC38A5, PTPRN, SRPK3, HES2, PLA2G7, SLC6A12, IL6, SHISAL1, OLFML2B, CEMIP, CRELD2, EXOC3L1, TMPRSS3, PHOSPHO1, CCNO, FPR1, SELE, TIMP1, MADCAM1, ASS1, CASP1, GMPPB, VWA1, HYAL1, IL13RA2, SETD7, SOD2, RCN1, S100A2, CXCR1
Column: IMCB-103-473-s001.xlsx-Supplementary_table_3a-Unnamed_6

Genes (12): FCN1, CEACAM6, GAPDH, OSM, FPR1, TAP1, TREM1, OSMR, S100A12, ACTB, TGM2, CEACAM4
Column: IMCB-103-473-s001.xlsx-Supplementary_table_6-Supplementary_table_6_Quantitative_real-time_PCR_Primers

Paper: PMC12108696
